Paper: PMC13671499
Gene lists read by software from the paper's tables and supplementary files (Rummagene). Names were converted to human gene symbols, whatever the organism studied; row order is not kept.

Column: pone.0359087.s001.xlsx-SwissTargetPrediction-Common_name
Genes (97): NR3C2 CHRM2 ACP1 FFAR1 NR3C1 TNF PTGER4 PTGER2 CTSD HSD17B2 BCHE PTPN1 SERPINA6 SRD5A1 CYP26A1 SIGMAR1 GLUL FABP4 PTGER1 SLC6A3 HMGCR SLC6A2 AR MDM2 RORA ESR2 POLB ADORA3 CYP19A1 SREBF2 PLA2G1B NR1I2 CYP2C19 NPC1L1 ALOX5AP TOP2A TRPV1 ESR1 NOS2 PTGS1 NR1H4 ALOX5 PTGDR2 PPARG PRKCH FDFT1 CES1 SLC6A4 PPARD CNR1 PTGS2 AKR1B10 TOP1 SCD MAPK3 PTPRF RORC NR1I3 HSD11B2 CDC25B CDC25A PTPN6 IL6 SHBG FAAH CYP26B1 PPARA PDE4D CYP17A1 LTB4R BACE1 IDO1 SLC22A6 HNF4A FABP5 CD81 PTGES PTGES2 CCKBR CYP51A1 PTPN2 CES2 PTPN11 HSD17B3 HSD11B1 FABP3 NR1H3 PGR AGTR1 PTGIR G6PD ACHE PREP TERT ADAM17 SRD5A2 FABP1

Column: pone.0359087.s002.xlsx-GeneCards-Gene_Symbol
Genes (1310): MAP1LC3A FLT4 ABCC2 CTNNB1 MSH2 POSTN EZH2 STK11 CCND3 SERPINA3 EPB41L3 SLC16A1 SIRT1 TET2 NRG1 MAPK10 NCOA4 NGFR HNF1B AGR2 SLX4 MXI1 NEUROD1 FLT1 USP22 ITGAV APP ALCAM HAVCR2 GSTP1 HMGA2 BMP6 ANXA1 NTRK1 BCL2L1 OCLN RABL3 LGALS3 ABL1 CST3 LEPR TIMP2 SKP1 MYD88 ENG POLE CDH2 SLC9A1 IRAK1 TCF7 CR2 RAF1 CDKN2A ADAM17 BMPR2 TNFSF8 SALL4 KCNH2 IL2 GTF2H1 CASP10 SMARCB1 E2F4 CHEK2 TTR MAGEA1 ENO2 YTHDF2 PDCD1 PIK3C2A B2M HGF HMGCR KMT2D PCNA NQO1 RPL18 VANGL1 CD79A MACF1 BLACAT1 CDKN3 SLC26A4 NMU ROS1 RBBP4 RPL7A PON1 TYMP TPO TGFB1 PHOX2B ERRFI1 NRAS TTN MAPK7 EPHB3 MAP2K4 DDR2 SOCS1 HOXB13 MMP12 XRCC1 EPHA1 HDAC6 RNF213 TERF1 MAP1LC3B AKT1 TLR7 RINT1 RUNX2 SELE MED1 CASP7 ANK3 GSK3B JUNB CREBBP CALCA NAMPT GFRA1 ANXA5 RET GAS1 ERBIN CORO1C TNFRSF11A SEMA3B ZAP70 HIF1A CDKN2B PRKCA SELENBP1 KMT2A RECQL4 PARP1 ITGA6 FYN FOSL1 SNAI1 CDK12 NUMB FOXE1 RXRG FOXD3 ENO1 GNAQ BDNF CD46 NR4A3 MUC4 AURKA CTAG1B PTPN6 CDK9 HK2 CDKN1A ERCC1 PTK2B CD80 FAS ERCC2 AR RPL5 LATS1 RNASEL MAPK8 BIRC5 CYP17A1 CCKBR SFRP1 CD82 JAK1 SAT1 ABCB1 GLI3 PTPN13 FGFR2 GSTM1 SLC3A2 JUP GLI1 PIK3R3 HSPA1A PHB2 PMAIP1 BNIP3 VDR CYP27A1 F2 CD36 HSPD1 CD40 PFKFB3 CHI3L1 MAD2L1 MPO BRCA2 GREM1 TNK2 SREBF1 TYK2 NLRC4 TSC1 U2AF1 TIAM1 TNF NCOA2 IL1RN TOP1 CXCL10 PMS2 RPS27A GFAP PTCH2 RUNX3 MAPK9 SOS1 CFLAR CCL17 S100A1 MCM3AP LAMC2 HMOX1 BID GJB2 NT5E TXNRD2 PVALB SOX13 BAP1 RAD51 TRIP11 RNF43 KRT18 TFRC STC1 ZEB2 DAPK1 AKT2 PDCD4 LCN2 CD4 HMGA1 BCOR NBN GATD3 CSF3 PBRM1 MT1G CDC25C MTAP ABCB4 S100B WT1 S100A2 SUFU PDCD1LG2 TNFRSF4 MLH1 SATB1 NF2 MDM2 H2AX FGF1 PAX2 ESRRG PRKCD CUL3 ELAVL1 RRM2 POT1 MMP10 CASP9 TFG CD24 BRD9 PTCH1 DVL2 ADAMTSL1 SNAI2 TEK ST6GAL1 IL3 MSN TFE3 TFEB PTEN CX3CR1 TSC2 IGF1 RASSF1 MADD SDHC TNFSF10 NFKB2 FASLG SMARCAL1 IGF2BP3 EPOR S100A8 CDK20 HLTF GADD45A DDB1 PEBP1 CLDN1 GJA1 IL13RA2 IL4R SDC1 SOD2 GHRL HYOU1 SDHA IGF2BP2 CCL2 STAT3 RPS6KB1 STAT5B AFP FUBP1 TNFRSF1A SYP RBX1 CDK1 MC1R LEP LAG3 EML4 SCG5 TPCN1 CXCL12 NFKBIA PDLIM7 PCSK9 UPK3A CDX2 SOX9 SERPINB5 MYH9 DIO2 PIK3R1 GRPR EPHA2 FANCC IFNG LIG4 VEGFC MINPP1 CYP1A2 MAP3K14 BCAR1 FOXP3 AKAP13 SOX10 ATG7 DIABLO SLTM AXIN2 MDK IL1B ERBB4 ACVR1B BHLHE40 MMP7 DIO3 KAT5 PRMT5 BAX VEGFB SFN ANXA2 YAP1 CCR7 IL18 STIM1 MYBL1 CYP24A1 TRIM28 ID4 CCDC6 CLDN7 HELLS ALDH1A1 ESR1 PRKN TRIM27 IL10 MAP3K5 PTPRJ MRTFA KLK3 SSTR5 ID3 FOS EBAG9 CXCL5 RPS11 UHRF1 CEACAM6 CYP3A4 FOLH1 HSP90B1 TTF1 FH NOS2 ABCG2 SFRP2 UPF1 ABCC1 HSPG2 IL17A MEN1 HSPA5 CD5 FABP4 H3-3A CD86 PAX3 PKM MRE11 LIMK1 BMPR1A NR0B2 H3-3B SP1 RPSA LTA TGIF1 PLAUR IFNB1 RAD51D AURKB TNFAIP3 WNT1 CBL KRT19 POU5F1 RASAL1 THBD MUC5AC CXCR4 CLTC CXADR CSF2 KDM6B KLF6 S100A11 RHEB NANOG KIF5B CASP1 IQGAP1 VHL IGFBP1 FGFR4 SSTR4 DPP4 PML PGR AMFR GDNF WRN LRRC56 ALOX5 RB1 TRAF1 TNC MTDH KDR IRS4 SSTR2 CD34 EIF2S1 LOX MYCL EFNA1 SERPINA1 TNFRSF25 IHH FUCA1 RAP1A PRDX2 CKS1B CASP8 ANPEP WAS CDC25A PAK1 CDKN1C CRYAB BCL2 ST14 FGF9 CHEK1 AKR1B10 DDX21 MAML2 MSLN ERBB3 BAK1 SYK SQSTM1 NOTCH2 RIPK1 CCNB2 MYB LEF1 RAP1GAP H3-4 NPM1 STAT1 MYOG TSG101 BAD MMP16 GRB2 BRD4 ETS2 IL21 REST CCNA1 MAP2K2 SASH1 APEX1 MCL1 MLXIPL CD276 HSF1 TMPRSS2 APAF1 INSR ACACA TP63 CD44 CALB2 TBX3 CCND1 DMBT1 ILK SPINK1 IRF4 IGFBP2 SIX1 ELK1 DDIT3 YBX1 VCL ATRX NOS3 PAX6 CYBA ALB ATG5 ADAM10 TLR2 SLC17A5 RPS27 PTGS2 CSNK2A1 PTBP1 AHR FGFR1 SERPINE2 MMP14 NEK9 GATA3 FUT4 NLRP3 IGFBP3 MAP2K5 LMOD1 IRS1 SOX3 STMN1 TACSTD2 PGF SLC2A4 NME1 OTX2 INTS3 NFE2L2 MME FGF7 FXYD5 PRDM2 PPARGC1A VIP IGF2R CTCF FOSL2 AUP1 TNS3 ITGA2 CREB1 H3C12 COL1A1 THRA CYP1A1 IL7 BUB1B F2R CTNNA1 FBN1 ASH1L PLAG1 AKT3 SRGAP1 TP73 CDK6 CSTA PRC1 HPRT1 WNT3A STAT2 VTN CDH16 CTSB BIN1 FUT8 G6PD IL10RB SHC1 BUB1 MMP1 NNMT HABP2 HLA-C MGAT5 AIFM1 PSG2 TGFB3 LGALS1 CXCR5 EGR1 TUBA1B ICAM1 CTSK COPS5 DICER1 CYP27B1 RELA DDX3X WTAP MAX PIK3CB DNMT1 EIF4EBP1 EP300 ADGRB3 ROBO1 CP IL2RG BMP7 IL4 SEPTIN9 VIM RELB MET ITGA3 IRAK4 PLCG1 FAM107A GAPDH LYN DIRAS3 SFPQ SSTR1 PARD3 IYD IDH1 CDKN1B PLAU TNFRSF8 DUSP26 DUSP4 PHLDA1 PMEL ELF3 SMARCA4 UBE2C DAXX GOLGA5 FGF2 ITGB4 PAX5 AKT1S1 FOXO3 LIN28B FTO ID1 LRBA FN1 ADA SLC5A8 EZR TBX19 MAPK14 MIF IL1R1 AXL MMP15 VAV3 TTK GPT HNF4A BIRC7 E2F3 CDC42 TRPS1 RUNX1 INS F3 ID2 STUB1 CYP1B1 MAPK1 VEGFA EMP1 FBXW7 CTHRC1 CCR4 TP53 ETS1 POU2F1 CYLD DVL1 CLU SIGLEC15 BMI1 RPTOR PDGFRL BBC3 ACVRL1 CGB3 MGMT RPL22 ELN DAB2 RARA SMAD7 CHGA TRIM24 NOTCH3 PCGF2 TNFSF11 NKX2-1 BRCA1 GRP DLK1 CXCL9 PALB2 KRT8 CEACAM5 VCP EHBP1 HMGB1 SMAD3 MITF CDC20 HLA-G MSH3 RXRA ACTN4 ADGRE5 ESR2 RECK FANCD2 CTSD CXCR3 NTRK3 RASA1 KIF11 SST TYMS SLC2A3 CADM1 DUSP22 ADIPOQ PLAT CCN1 IL13 GAB1 GSTT1 IKBKB TNFRSF10B MAP3K7 IRF5 RPS20 RHOC CAV2 TMSB10 BECN1 ODC1 TNFRSF6B KLF5 CD38 ERBB2 ALPP SRC EWSR1 SOX11 IFNAR2 NRP1 DVL3 TOP2B RPL6 MBD4 IGF1R BLM THRB MMP2 CITED1 MUC16 NCAM1 RBM10 GPI B3GAT1 SPHK1 SIN3A TFAP2A CA9 OPCML PRKAR1A FAT4 SLC1A5 SLC16A2 NES CXCL8 DNMT3A CYP3A5 CD9 ANO1 PECAM1 CCNE1 SOD3 EPO KMT2C ARHGAP26 SPARC CSK STRN PIK3CA ATF3 AMACR CXCL1 PRKDC MAGEA4 GPC3 BCL3 BMP2 FOXK2 PXN NOTCH1 AGO2 IKBKE TLR4 CEBPB FLT3 PAK4 TOP2A CD8A MAPK3 YES1 ITGB3 BIRC2 TRIM33 POMC GAS6 PIK3CD LZTS1 CTLA4 TSPAN31 IRF1 E2F1 EPHA3 ACTA2 HSPA8 APC MMP13 BRD2 PTHLH MSH6 FOXO1 FANCM CCL22 DUSP6 RAN EPHB2 TSHR NCAPG FOXM1 TRAF3 COL4A1 LMNA ERCC4 ADAM12 SPINT2 MUC1 JAG1 MOK HNF1A FADD TPR MTOR SMO MAP2K1 RICTOR TG PDCD11 MELK LIFR TGFA PROM1 TERT JAK3 ZMAT3 MAP3K8 NF1 XRCC6 PROX1 VCAN IL2RA MECP2 PDGFB GRB7 MB AOPEP TIMP3 CASP3 YWHAE KRT20 SIRT7 BARD1 RAC1 NUMA1 ALK BIRC3 MAGEA3 SCAMP1 DDR1 OLIG2 PLK1 SOCS3 TNFRSF1B LGALS8 PTPN1 FHIT BTK DMD FASN CCL20 HMMR BRAF CDKN2C CTNNBIP1 EPHB6 ABCC4 SMAD4 HBEGF FLCN YY1AP1 DSG2 PAX8 HRAS GPR161 CUL1 CCL5 NGF IFI27 TUBB3 CTTN EIF2AK3 CCNB1 PTK2 SPINT1 SLC16A4 IDH2 CPA4 PDPK1 PTPN3 PSMB8 ZEB1 EIF1AX DCTN5 MCM3 CCNA2 TWIST1 KLK6 SETD2 ACP3 KLRK1 PRKCB MUC6 RPS6KA1 GOLM1 KLC1 MLST8 CXCL11 RAG1 IL11 IGF2 MEFV TNFRSF10A IGF2BP1 SPAG9 PDGFA HSP90AB1 HDAC1 EPHB4 SIRPA METTL3 SMARCC2 IFNA1 CXCL13 BSG ADAR PARK7 PRF1 BCL2L11 ACKR3 TGFBR2 SATB2 MCM7 PLCG2 CSF1R PDGFRA ADM TNS1 KRT13 IKBKG IFNA2 GDF15 KDM1A BRIP1 RBL1 IL6ST CD70 GZMB HBB SOX17 APOD SLPI SERPINE1 IL22 WIF1 YY1 P4HB ATM XIAP MMP9 TFF1 WWOX NUTM1 CSF1 RPL3 EIF4E RASAL2 TPM3 CDK7 SMAD6 ESRRA MALT1 STAT6 EPCAM IL6 CKAP4 SFRP4 ARID2 E2F2 CYCS LRRK2 TCF3 MAPKAP1 INSM1 MAF TAP1 PTPN11 PDIA3 RAD50 RAD54L BAG3 RACK1 THY1 BCL10 FRS2 CEACAM3 MYO1B CAV1 FGFR3 SPP1 AXIN1 LDLR HIC1 CDC25B IL1A SMARCA2 NR1H2 TUBB MYLK ELANE NR3C1 SOD1 S100A4 IGFBP5 HIP1 KRT7 EGF PTH1R CTNND1 NUCLEOLIN TXNIP KRT16 CD47 SMARCE1 NAPSA ETV6 NFIX RPS6 DKC1 MTHFR CCNH AKAP9 HSPA4 NEDD9 DKK3 LRP1B AGER MDM4 TKT DES ITCH CHUK IGFBP4 KLF4 PRKCE DLL1 CCND2 ARNT MUC2 ROR2 THADA NTRK2 THBS1 ANGPT2 KRAS PSME3 PODXL SDHB TACC3 CDK2 LIF FSCN1 TF PIK3CG HOXA5 KRT14 CD151 CRAT LDHA FANCA MED12 SBDS BCL6 HNRNPA1 XRCC5 SLC5A5 CTSL ATP2A2 HSPA9 PTPRD MYCN ENPP2 PCLAF RARG KAT2B DIO1 CCR3 KRT10 GREP1 DKK1 PTPRC CAT MMP11 TACC1 FOXA1 TUG1 TCF12 CD68 ASCL1 CD81 FUS STAT5A AMER1 SKP2 ISG15 ERG HDAC2 CDK4 DHFR PHB1 SOX2 WNT5A CRTC1 DCC RHOB MAP3K1 USP8 MMP3 CBS KEAP1 SMAD2 HYAL1 IL6R ULK1 MKI67 IDO1 ATP1A1 PPM1D RHOA C11orf65 DLL3 ACP1 KITLG TNFRSF10C SLC2A1 PALLD CD99 S1PR2 TYR TGFB2 DPYD CDH3 CDC27 SGPP1 HLA-A BMP4 CRYM MBL2 EGFR AKR1B1 TJP1 ERCC6 HSP90AA1 ATF4 KIT NFKB1 HSPB1 FTH1 FOXA2 TIMP1 GNAS ACTC1 OSM TIA1 DUOX1 KRT17 SLC7A5 CDH1 HAS2 CD274 TLR3 TIGIT PTN KRT5 SHH HDAC9 PPARG CCR5 ARID1A NR0B1 ITGB1 BAG1 SPRY2 LIAT1 SRF FGF4 PPARA RAPGEF3 FGF19 PTGS1 RRM1 GSDME TGFBR1 HPSE JUN SRD5A2 JAK2 NFATC1 CD163 PTK7 PDGFRB ACTB RAG2 L1CAM IRS2 MYC POLD1 PIP IRF2BP2 S100A6 DDIT4 HES1 PIM1 ANGPT1 CCR6 GLI2 PDPN

Column: pone.0359087.s002.xlsx-OMIM-Unnamed_5
Genes (80): THRA MET CDC73 HNF1A ING1 SERPINB4 SECISBP2 DCC TRIP10 COPS2 IYD LZTS1 FLCN NRAS TNFRSF10B TFE3 IGF2R WWOX RSPO1 HNF1B THRSP TSHB PTCH2 PRCC NKX2-1 RBBP8 CDH1 TG DIO1 RNF139 MAML2 MSH3 TRIP12 FAS SLC5A5 OGG1 RET BCAS4 SRGAP1 KRAS NUTM1 FAM107A TSHR CASP8 PAX8 MST1R SMO NLRP1 CRTC1 THRB PIK3CA PTCH1 MAP3K8 RASA1 TRIP13 HMGN3 ZFAT MINPP1 AXIN1 FOXE1 NR1D1 NDUFA13 HRAS TP53 SERPINB3 CTNNB1 TPO THRAP3 DUOX1 TRIP6 HABP2 PBRM1 VHL SLC49A4 TRIP4 TRIP11 RRAS2 DUOX2 RNF6 DUOXA2

Column: pone.0359087.s002.xlsx-Opentargets-symbol
Genes (1029): ERCC4 JPT1 ERCC2 SOAT1 MAP2K7 FOXK2 PRDX3 PAK4 ESRRG PTGS2 CDKN3 ANGPTL4 CRP CDK12 PKD1 GABPA PRDX1 PARP1 NFE2L2 JUND DUSP6 AHR HMGA1 TAS2R38 RARG MAPKAP1 CDH1 TFAP2A RUNX1 ALDH1A1 ABCC3 S100A11 SFPQ POU5F1B ACKR3 L1CAM BMP7 FHIT FUT4 KLF5 ZEB1 GLI2 HOXD9 EIF5A2 CCL3 NOX3 ADIPOQ HBD GPX1 HK1 PSMD7 GIP EREG MCM5 CACNA1D NSUN2 MYCN AGER TGFB1 MC4R PCNA ACVR1B ISG20 PBRM1 BAZ2B CASP3 SPC25 DOCK3 CTHRC1 TLR4 TSHR TKT DSG2 ANXA2 BRMS1 SMO CSMD3 UBR5 CRYAB HRAS SDS CDH17 OGT GNAS GH1 MMP15 ARID2 FGF19 FH ZNF185 CCNE1 NTRK3 TMEM184C THRA MYH9 TET1 EWSR1 TBC1D9 MARCKSL1 BRMS1L TUBB8 RPL17 CKAP4 SF3B1 EP300 HSPA9 GPNMB ACKR2 NR4A1 KDM6A CTLA4 NOX4 LATS1 PPARGC1A GRM3 SKP2 CDKN1A NSD1 UBE2C ERAL1 ARHGAP35 SPZ1 ABCA4 SERPINB5 ZFHX3 CYP19A1 CDKN1B ID4 LAMB2 PRKAB1 PFKFB2 ARAF TRPA1 NFKBIA REC8 MMP3 VDR TXNIP CD5 ARMH1 CTSS BCKDHB TSC1 TUBB2B PODXL EVA1C RAF1 IGF1 RORB NF2 NEGR1 SATB1 RNF43 U2AF1 FLT4 CIC RASAL1 TET2 DICER1 MT1E GCHFR TFCP2L1 LARP7 FOXM1 FLT3 RPL17-C18orf32 GLI1 ADCY1 LANCL1 CEACAM5 SMARCB1 CALCA ADM2 CD44 ENPP2 FANCD2 TGM2 IGF2BP2 LCP2 PTCH1 PGR SOCS1 PIK3CD CD209 GAB1 DUSP26 BRD9 BRD2 IL2 CD74 KIF15 TNF PTPRT TG TUBB6 BRIP1 TBX3 ATRX XIAP SOD2 MAGEA4 KLB LIAT1 KCNJ5 PLOD1 LIMK1 TFE3 GRK2 S1PR2 DDR2 RXFP1 S1PR3 CA9 BBS9 NME1 PFKFB4 VCAM1 KIF11 HAVCR2 CRLF1 PSG5 PEAK1 SPATA2 SLC26A4 TP53INP1 RAP2A PDGFB IL2RA BAG3 COL1A1 CBX7 TACSTD2 PTK2 DPP4 HNRNPU FCN2 CDKN2A SLCO6A1 SIRT7 KDM5C AXIN1 POU5F1 SIGLEC15 UCHL3 BARD1 MAPK3 GSK3B TUBB3 ITGA5 ESRRB HMGB1 UHRF1 CD63 PREX2 FBXW7 PJA2 POLE FOXP1 NTRK1 DDIT4L YY1AP1 KRT20 KMT2A CSPG4 MUC1 FUCA1 NT5E KRT4 WNK2 CREM GRIN2A ZHX2 CSF1R CRTC1 PPID FAT1 RPE65 F11R PALB2 CEACAM7 CNR2 PIEZO1 ICAM1 FAT4 FAP CPEB3 NCOA4 IFI27 JUP S100A8 HGF GSTK1 ROS1 MDM4 STAT3 CCDC6 JUN INSL3 RORA OVOL2 GFAP GPER1 CXCR4 WDR72 ABCB1 FMOD MADCAM1 NRP2 KCNH2 MCAT YAP1 VHL IGF2BP1 YTHDF2 STAT1 RHOB IL4R CREB3L1 P4HB HMGA2 PPP2CA CLSPN FOXO3 PLEKHS1 SLC5A11 KIT CD8A CRABP2 BCL11B FLCN CTNNB1 FGFR3 TNFAIP3 FN1 GAL CLDN7 PACC1 USH2A EZR FGFR1 PAK1 MIB1 CASP9 MAP1LC3A KCNA3 CD47 KMT2C S100A4 CYP24A1 ETV6 E2F1 CCDC88A CREBBP HK2 PIAS2 KRT8 PRDX2 NEU1 PTK2B MT1M AOPEP SNCA CHD4 SLC5A8 SHISAL2B SMAD2 FCGR3A NOP2 LIG4 MCL1 GATA1 SMARCA4 JAK3 ANO1 SLC7A5 ILK PLAU SMAD3 MAP3K7 TRIM8 SCD RAPGEF3 POMT1 CSF3 APOBEC3B ROR1 PTPRE PRKAA2 HMGCR SOD3 HUNK TSC2 CLDN4 RABEPK DEFB4B FOXD3 HSPB2 MMP2 F3 PEBP1 C5AR1 PSG6 ALDH1A3 PTHLH FASN CEP55 SOCS3 LMOD1 SOX2 FABP3 FGFR4 STIM1 PATZ1 NOTCH2 FOLH1 B2M MMP7 ZBTB16 PPBP LRP1B MT1F EGFR HJURP HDGFL3 AURKB FANCA ID3 CDK4 ERG KCNIP3 SATB2 PFKFB3 CRISP2 CCR2 HSPB1 GGH MT1H ABCG1 XPO1 COLEC12 EPO MOGS MEN1 BPTF SOX13 KIF2C TRIP13 USP26 TNC PSMB6 AR PSMD14 SLC5A5 RRM2 BUB3 VEGFC KIF14 TMEM37 PLK1 CAT FAT3 ANPEP PRDM1 ATXN3 DCTN6 MTNR1B MAD2L1 WLS QTGAL SSTR1 TWIST1 HOXA5 PDGFRB FLI1 NSG1 USP22 YY1 RUNX3 PTEN EIF2AK3 MEGF8 LPAR4 SPEN BSG PTCH2 TERT BRAF ISG15 MCTS1 WWTR1 PARD3 FOSB HIF1A IDO1 DAPK2 PCLAF SOCS5 TGFBR2 NEURL1 ESR2 DDI2 DBI AKT1 ATF3 CD1D SHC4 SPC24 ASXL1 PRSS55 NLRP2 CCNE2 ITGA6 IL9 NOD2 MSH6 RPL13A TIGIT SNAI1 EIF3H PGP KLHL14 CYCS FGF23 TCEAL4 ANLN TPR CDKN2C ABCC1 IL6ST MET PPIF PRAP1 SCD5 TFF3 THRB SST PRH2 GADD45G HSPB3 SMARCA1 TRAF6 ANXA1 NOX1 BTRC NACA PCSK9 ACSL6 TFRC MMP9 DDIT3 CBL BUB1B FNDC5 EZH2 MYD88 SS18L1 BCORL1 RBX1 NOX5 STEAP2 PPARG EBNA1BP2 SMG1 PRUNE1 LAG3 IGF1R SDHA PIK3R2 NECTIN4 PLK4 TPO MAPK1 B3GALNT1 RANBP2 AKT2 INSR ATR DNER BID RASA1 CD80 SH2B3 CD68 LRRC23 NSUN5 TPX2 TRPV1 MT2A SPOP ANXA5 CUX1 H3C14 NAA25 NCOR2 EIF4E SIRT6 MUC6 ITGA3 RBM10 PRKAA1 IL11 POLB PSME3 AMFR LEPROT RLN2 CXCL11 ALB APC S100A10 KDR TGFBR1 NDUFB3 MTTP CD79B BIRC5 PGD KAT5 IL6 NUSAP1 MTOR TRIM11 EPHA7 MDM2 ENTPD1 DAXX DEPDC1 NANOG TMED7 MADD JAK2 B3GNT2 CBLB SMAD7 GDI2 ATXN1 POLD1 IFNG STEAP1 FOXA1 PPP1R15A PSMD9 GNAQ CD34 TOP1 DROSHA ETS1 NUF2 SLC12A9 RUNX1T1 FBXO11 MYC ITGAE KEAP1 SLC2A1 MTNR1A ELAVL1 THBS4 NBN TUBB1 DCLK2 FSHR ARHGEF2 NF1 LTBP4 HSPA4 LOX WDR1 TMPRSS2 ATF4 ABL2 MXI1 RPL5 HNF1A MUC16 CCN1 LZTR1 ANG ERBB4 RASSF1 E2F4 COL11A2 UBR1 PTTG1IP FGFR2 RYR2 ASPM PMS2 PAX8 CCL2 EIF1AX CCND2 AURKA HSP90AB1 LETM1 PHGDH PRDX4 FGF2 CDH16 STRN MTHFD2 KRAS SH3BGRL2 VWF RLN3 RAC1 KLF16 SOD1 EPCAM MRTFA MT1G AFAP1 DIAPH3 EGF HDAC2 PECAM1 TSPAN1 ELF4 SACK1B CDK2 IL7R CD82 CXCL12 GDF15 CALR FAM47C POSTN BAZ2A CD70 TUBB4A NEDD9 MIF CCNA2 HBEGF NKX2-1 METTL3 IGSF1 DUSP5 KRT7 IRAK1 APOE NR2C2 NFKB1 MT1A TNFRSF10A GATA3 MSH2 POLR1F MKI67 PKM WEE1 CSF2 PXDN IRF4 BRCA2 MAP2K1 RRM2B YTHDF3 CHEK2 CCDC80 DMBT1 CDK1 MYH11 HSPA1A TMSB10 TP63 INS VTA1 KDM5A KIR3DL1 CDCA5 ZNRD2 PSG7 LCN2 RECQL4 PSG2 NAB2 CYP27B1 FOXO1 PTPN11 TMEM158 RERE CHUK MAP2K4 EPHA3 MED12 ADGRL2 LDHA GATA2 IKZF1 PPIB PROX1 SSTR2 DES MICAL2 NPAS2 FOS AKIP1 CD86 F9 VEGFA FLT1 DEFB114 ERAS MED27 LGALS3 RYBP LAMC2 BMI1 PIK3CA CEACAM3 FAS IGFBP7 SOS1 IL4 MT1B ADGRE5 HSP90AA1 DMBX1 TTF1 LAT TUBB4B CTNND1 PIK3R1 MACC1 DNMT3A IDH2 ABL1 SUFU TSC22D3 MAP2K2 TRIB1 SMARCA2 WNT4 ID1 BBC3 ABCG2 BECN1 NES RPSA LGALS1 MED1 SPRY4 CAMTA1 MOK ZNRF3 AGR2 SRC CLCN5 NCAM1 ABAT ASH1L AQP4 CHD2 ATM ZNF429 IL12A HDAC6 ALPL RDM1 SHH ADGRE2 JUNB DIO2 CXCL8 SMN1 STK11 FOXE1 MMP13 SETD2 CYBB HDAC9 BCOR KIF23 ACE2 MAP3K13 ARID1A NEK2 SLC16A3 CBFB RNF5 NSD3 MUC4 TAF1 GNA11 BCL2 SNAI2 TTK TP53 EPHB2 ZNF479 JAK1 PSMD1 PIK3CG CDK5R1 NFATC2 CDK5 CARD11 ELAVL2 CDH2 DEFB4A NOTCH1 IFNB1 PFKFB1 ARID1B HBB CHGA CCND1 ACLY SLC16A1 RET KLF4 THBS1 RB1 STMN1 MUTYH TRIM69 FXYD5 CTCF PDCD1 NRAS RNF122 TUBB2A ALK KMT2D CEBPA ITCH IFNA2 ALG1 GLO1 VSIG4 BRD4 TAFAZZIN AFP NME2 PDGFRA NSUN4 CTSB SHMT2 MAPK8 MNAT1 CCNB1 ENDOG CLDN1 EPRS1 PAK2 CD276 GOT2 AKAP4 RUNX2 MME SLC26A7 RMI2 TEAD4 TRRAP SLC16A4 TOP2A UBXN11 TLR1 PROM1 MERTK BHLHE40 PSG1 PRKAR1A IDH1 TUBB ITGAX LHCGR RRM1 PRDM9 BRCA1 GAD2 TF TPM3 SMAD4 KRT19 PDCD1LG2 RHO MGMT NCOA1 LEP RAD50 BTK BUB1 CMA1 ESR1 STAG2 CD27 AKTIP EML4 TARBP2 AXIN2 MFN2 CD163 FOXL2 F2RL2 E2F7 PTX3 PTH LEPR NCOR1 MT1X CD274 GSDME BCL9 UPK3B BRD8 CDK7 PIK3CB UVRAG RAP1GAP NDRG1 CXCL10 ACTA1 TACC3 CAV1 TAS2R14 MLH1 MAP3K1 VIM HDAC1 CASP8 BRD1 IFT57 TNFSF10 TCEAL1 ERBB2 DLGAP5 ATP7A

Column: pone.0359087.s003.xlsx-Sheet1-APEX1
Genes (172): MMP16 TGFB2 KAT2B CD81 KDM1A TNF BIRC7 IDO1 PDGFRA MET AURKA AR FABP4 GSTP1 PPARG SRC MAP3K5 CCKBR AKR1B1 CBS GLO1 TYMS ZAP70 LGALS3 PTGS2 KLF5 DPP4 CDK5 PLAT MME ERBB4 TEK GRB2 CDC25B POLB BMP2 TERT MAPK14 F2 HSP90AA1 MDM2 FABP3 CCNA2 MMP13 MMP9 SYK PTPN6 G6PD RXRA KDM6B ABL1 BCL2L1 CMA1 TOP2A MC4R NTRK3 CDK1 WAS ALOX5 MAP2K1 CRABP2 ESRRA SRD5A2 NR4A1 C5AR1 KEAP1 MMP12 PGR CDK7 AURKB PTPN1 HSPA8 NOS2 THRB FOLH1 DUSP6 HMGCR NR1H2 CTSB MMP2 PGF ESR2 XIAP ALB THRA SERPINA1 MAPK1 STAT3 PPARA ACP1 MIF MAPK3 IL6 NQO1 ACACA PDPK1 TTR PLAU ESRRG MMP3 NOS3 CSK INSR ANXA5 HMOX1 CNR2 GSTM1 EGFR HSP90AB1 PIM1 TRPV1 CHEK1 PTPN11 FGFR1 FGFR2 PIK3CG VDR CTNNA1 CYP17A1 TGFBR1 PIK3R1 HDAC2 TLR4 IGF1R EIF4E JAK3 ADAM17 NR3C1 RORB TOP1 CTSS CASP7 ACP3 TRIM24 SCD FAP MAPK10 CDK5R1 RARA HNF4A MAPK8 HRAS CASP3 EPHB4 RORA DHFR RARG ADAM10 CTSK MTAP KIT PTGS1 CYP19A1 KIF11 ABCC1 PARP1 ESR1 SOD2 AKR1B10 NFKB1 KDR CDC25A CASP1 CDK2 ELANE LCN2 IGF1 GSK3B CTSD CYP3A4 IL2 JAK2

Column: pone.0359087.s004.xlsx-SVM-REF-FeatureName; pone.0359087.s004.xlsx-RF-Gene
Genes (170): THRA PPARG MAP2K1 AURKA C5AR1 CDK5R1 ALB MMP3 RORB TGFB2 CSK TRIM24 CDK1 ABCC1 CBS MAP3K5 KIT STAT3 TYMS MMP16 ACP1 CTSS MMP2 CYP3A4 TGFBR1 ZAP70 IL2 HRAS BMP2 SOD2 KDM1A HMGCR AKR1B10 SRD5A2 BCL2L1 CTSK ELANE CASP3 AURKB MME POLB INSR PGR PPARA PTPN6 DPP4 CDK5 EIF4E IGF1 ALOX5 WAS MIF THRB EGFR KLF5 IL6 PIM1 MAPK3 DHFR TOP2A ESR2 TLR4 MMP9 HNF4A CTSB CCKBR NR4A1 TEK HSP90AB1 MAPK8 FAP RORA CNR2 RARA PIK3CG CASP1 TERT CTNNA1 KDM6B NTRK3 PTGS2 ADAM17 MAPK1 CYP17A1 FABP3 LCN2 NOS2 XIAP MC4R JAK3 MAPK14 MET GSTP1 KIF11 G6PD LGALS3 SRC AR SYK MMP12 HDAC2 IGF1R SCD APEX1 CDC25B NR3C1 MDM2 GLO1 PLAU PARP1 KEAP1 TNF CTSD ABL1 CASP7 CCNA2 F2 CDK2 ANXA5 ESR1 TOP1 FABP4 NOS3 RARG NFKB1 ADAM10 CHEK1 NR1H2 PTPN1 CRABP2 MMP13 CMA1 TTR FGFR2 JAK2 PDGFRA GSK3B CDC25A FGFR1 KDR EPHB4 SERPINA1 MTAP BIRC7 PLAT DUSP6 GSTM1 NQO1 ESRRG CDK7 PIK3R1 VDR HSP90AA1 MAPK10 PTGS1 PDPK1 ESRRA PTPN11 ERBB4 ACACA PGF CD81 FOLH1 GRB2 KAT2B RXRA AKR1B1 CYP19A1 IDO1 HMOX1

Column: pone.0359087.s004.xlsx-LASSO-Gene
Genes (8): LCN2 LGALS3 ACACA IGF1 EGFR TEK FAP KIT
